Paper: PMC10344950
Source: Rummagene, which extracts columns of genes from supplementary tables. Genes are given as human symbols even where the study used another organism, and not in the table's order.

Column: mmc1.docx-0-Genes
Caption: Supporting information
Genes (16): ACTA2 COL1A1 GAPDH MT-ATP8 MT-CO1 MT-CO2 MT-CO3 MT-CYB MT-ND1 MT-ND2 MT-ND3 MT-ND4 MT-ND5 MT-ND6 SLC25A32 TGFBR1
